Paper: PMC12647512
Source: Rummagene, which extracts columns of genes from supplementary tables. Genes are given as human symbols even where the study used another organism, and not in the table's order.

Column: 12672_2025_Article_3935.nxml-Table_4-gene_name_1
Genes (17): HTN3, LCE3C, LCE1C, LCE3D, LCE2D, DSC1, RNASE7, WFDC12, KRT75, PRB4, OTOR, LCE1F, SPRR2G, LCE6A, LCE2C, KPRP, SMR3B
